Paper: PMC3863993
Gene lists read by software from the paper's tables and supplementary files (Rummagene). Names were converted to human gene symbols, whatever the organism studied; row order is not kept.

Column: fgene-04-00279.nxml--Gene_symbol
Caption: associated with SUA in this study were the same as shown in our study (rs6**4**)  Previously reported association of serum uric acid levels with genes other than SLC2A9ABCG2PDZK1SLC16A9SLC22A12SLC22A11SLC17A3
Genes (6): SLC22A12 SLC22A11 ABCG2 SLC16A9 PDZK1 SLC17A3
